Paper: PMC12025284
Source: Rummagene, which extracts columns of genes from supplementary tables. Genes are given as human symbols even where the study used another organism, and not in the table's order.

Column: biomolecules-15-00539.nxml-Table_2-Gene_Name
Genes (5): AANAT ASMT MAOA DDC TPH1

Column: biomolecules-15-00539.nxml-Table_4-Enzyme_Symbol
Genes (5): DBH TH DDC PNMT COMT

Column: biomolecules-15-00539.nxml-Table_4-Gene_Name
Genes (6): TH COMT DBH DDC PNMT MAOA

Column: biomolecules-15-00539.nxml-Table_5-Enzyme_Symbol
Genes (6): DAO SMS AMD1 SAT1 SMO SRM

Column: biomolecules-15-00539.nxml-Table_5-Gene_Name
Genes (9): SAT1 SMS MAOB PAOX AOC1 SMOX SRM ODC1 AMD1
